Paper: PMC8688503
Source: Rummagene, which extracts columns of genes from supplementary tables. Genes are given as human symbols even where the study used another organism, and not in the table's order.

Column: 41421_2021_342_MOESM7_ESM.xlsx-Sheet1-Unnamed_3
Caption: specifically co-precipitated with the biotin-labeled rs9311399-A by mass spectrometry (Supplementary Fig. S8 and Data **S6**)  Supplementary Data S6
Genes (134): ACTN2, CEBPD, SLC3A2, HRNR, NEB, XRCC5, HNRNPA3, DIMT1, RBMX, ALDOA, TFAP4, CMSS1, FOXE1, RPL3, MRPS9, TUBA4A, HNRNPA1L2, ATP2A1, MPG, TEFM, EXOSC8, PPP1CC, CSNK1A1, KBTBD3, JUNB, RBMS1, DNHD1, MORF4L2, YWHAQ, KRT8, EMD, MYH8, TUBB, SLC2A1, PHF6, TOP1, TPM2, TBP, ALB, HNRNPAB, SLC38A2, POLR1C, TPM3, TNNT3, PKM, APTX, H1-2, ANXA1, YWHAZ, BRIX1, DDB2, RFC3, NUMA1, MYL11, PAWR, MYH1, CAPZA2, H2AZ1, LDHA, H1-10, TARDBP, ERAL1, TFAP2A, TNNI2, MYOM2, ICAM1, DES, HNRNPA2B1, MYH2, PARP1, LAMP1, MYH7, H1-5, CREB1, HOXB8, SLC1A5, ACTB, EBNA1BP2, PDLIM7, HNRNPCL2, ANXA5, H3-5, MSI2, FRG1, FN3K, RFC5, MYL1, HOXB4, SLC25A5, ILF2, FUS, DCD, HNRNPD, HNRNPDL, HNRNPA1, RRP15, HNRNPM, TPM1, MYH4, IGF2R, CKM, RPS6, PINX1, PCID2, MYBPC2, XRCC6, FEN1, EEF1A1, PNKP, RFC4, ACTN3, RPS3A, ACTA1, TPI1, TNNC2, SGF29, HNRNPA0, GAPDH, PFKM, CHD9, SELPLG, PSIP1, PCBP2, RFC2, PURA, FOXA1, GNB1, FBL, CHMP4B, ADH5, HNRNPR, TTN, H4C1, ANXA2
